Paper: PMC7746295
Source: Rummagene, which extracts columns of genes from supplementary tables. Genes are given as human symbols even where the study used another organism, and not in the table's order.

Column: pcbi.1008450.s006.xlsx-missense_beacon-Unnamed_12
Caption: 6lzg structures, we generated each of the 20 possible mutations for all RBD residues (**S4 Table**)  S protein point mutation energy landscape and interaction with ACE2.Contains stability (of the S protein alone) and interaction energy (of the complex) predictions for all possible point mutations of S protein, computed using both 6m0j and 6lzg crystallographic complexes. Each sub-table includes a summary of the mutation energy distribution with respect to the sensitivity of the FoldX force field.(XLSX)  Click here for additional data file
Genes (5): GCA, GCG, GUCY2C, QPCT, SERPINA1
